Paper: PMC6292620
Source: Rummagene, which extracts columns of genes from supplementary tables. Genes are given as human symbols even where the study used another organism, and not in the table's order.

Column: pone.0207958.s004.docx-0-Gene
Caption: these mutations were novel at the time of molecular diagnosis (Fig 1, S2 and **S4**)  Identified novel mutations including allele frequencies and in-silico prediction.(DOCX)  Click here for additional data file
Genes (20): CEP290 CERKL CFAP410 CNGA1 CNGB1 CRB1 EYS IMPG2 MFSD8 NR2E3 PDE6A PDE6B PROM1 PRPF31 PRPF8 RP1 RP2 RPGR SNRNP200 USH2A

Column: pone.0207958.s003.docx-0-Gene; pone.0207958.s002.docx-0-Gene
Caption: diagnostic yield compared to previous reports using targeted NGS in RP patients (S2 and **S3**)  Genes and respective NM numbers identified in this study.(DOCX)  Click here for additional data file
Genes (29): ABCA4 CDHR1 CEP290 CERKL CFAP410 CNGA1 CNGB1 CRB1 CRX EYS FAM161A IMPG2 MFSD8 NR2E3 PDE6A PROM1 PRPF31 PRPF8 PRPH2 RDH12 RHO RLBP1 RP1 RP2 RPGR RPGRIP1 SNRNP200 TOPORS USH2A
